Paper: PMC11091463
Source: Rummagene, which extracts columns of genes from supplementary tables. Genes are given as human symbols even where the study used another organism, and not in the table's order.

Column: mmc1.docx-0-Gene
Genes (19): ITGAV, CD36, BMP2, SOX9, HMMR, CDH2, BGLAP, LAMA3, COL4A6, ITGA8, ITGB4, ITGA3, SPP1, ITGB8, GAPDH, ITGB6, RUNX2, ITGA2, ITGA4
